Paper: PMC7060641
Source: Rummagene, which extracts columns of genes from supplementary tables. Genes are given as human symbols even where the study used another organism, and not in the table's order.

Column: 12885_2020_Article_6681.nxml--Unnamed_0
Caption: In May 20**1**  Genetic mutations in the sister’s hematopoietic cells (Sample A), oral mucosal cells (Sample B) and the brother’s hematopoietic cells (Sample C) detected by WESGenetic mutations shared by Sample A,B,CYIF1BAMBRA1ATRAIDCACNB3IPO4PLA2G15ZNF574NID2ALG8HOXB5TIE1CACNA1FFREM2Genetic mutations shared by Sample A and CSLC43A2CHMGenetic mutations specific to Sample ABRAFZC3H7BLAMC1
Genes (18): ALG8, AMBRA1, ATRAID, BRAF, CACNA1F, CACNB3, CHM, FREM2, HOXB5, IPO4, LAMC1, NID2, PLA2G15, SLC43A2, TIE1, YIF1B, ZC3H7B, ZNF574
